Paper: PMC8796568
Gene lists read by software from the paper's tables and supplementary files (Rummagene). Names were converted to human gene symbols, whatever the organism studied; row order is not kept.

Column: 13054_2022_3893_MOESM5_ESM.xlsx-Pathway_analysis-genes_involved
Caption: diagram has been shown as Additional file 3: Fig. S1. After quality filtration, ~ 9**5**  Additional file 5: Table S4. KEGG pathway-enriched clusters obtained from the DEGs list corresponding to patients with sepsis. This table is an extended version of Fig. 3C. All 88 significantly enriched KEGG pathways are described
Genes (56): ACAA1, ACTG1, ARPC4, ATP5PB, BCAP31, BCAT1, CCND2, CD40, CFD, CIITA, CLTC, CLTCL1, CR1, CREB1, CXCR4, DAG1, DCP1A, ELOVL1, ETS1, FADD, GAPDH, GBE1, GCLM, GNS, GTF2B, HK2, HK3, HLA-DMB, HLA-DPB1, HS3ST3B1, IL7R, LDHA, MACROH2A1, MAP2K3, MAP2K6, MAPK14, MCAT, MOCS1, MYL12A, NLRC4, PGM1, PIK3CB, PMAIP1, PML, PRKAG2, PRKCB, PSMA7, RAB5A, RPS6KA1, SOCS1, TAB2, TEC, TLN1, TNFSF13B, UBE2D3, VCL

Column: 13054_2022_3893_MOESM5_ESM.xlsx-Pathway_analysis-Unnamed_9
Genes (59): ACAA1, ACTG1, ARG1, ARPC4, ATP6AP1, CAMKK2, CARD11, CCND2, CD4, CD40, CLCF1, CLTCL1, CR1, CREB1, CRY1, CTSD, DYNLL2, ETS1, EXT1, FADD, FCER1A, GGH, GSR, GTF2B, HADHB, HK3, HLA-DMB, HLA-DPB1, IL1R1, IL24, IRF9, ITGA4, ITGAM, LILRA5, MAP2K3, MAP2K6, MAPK14, MMP9, MX1, NDUFS2, OLAH, PECR, PFKFB3, PGM1, PIK3CB, PML, PNPT1, PPP2R5A, PREB, PRKCB, PSMD4, PSMD7, TAB2, TAP2, TCF3, TLR5, TNFSF13B, UBE2L6, VCP

Column: 13054_2022_3893_MOESM5_ESM.xlsx-Pathway_analysis-Unnamed_10
Genes (48): ACTG1, ADAM17, AFF1, APH1B, ARG1, BCAT1, BCKDHA, CAMKK1, CARD6, CCND2, CD4, CD40, CDK6, CNOT10, CR1, CREB1, FADD, FLT3LG, HADHB, HK2, HK3, HLA-DMB, HLA-DPB1, IL1R1, IRAK3, IRF9, ITGAM, ITPKC, LCP2, LEF1, MAP2K3, MAP2K6, MAPK14, NCOR2, OPLAH, PFKFB2, PIAS1, PIK3CB, PML, PRKCB, PSMD7, RAB13, RAB5A, SUMF1, TAB2, TLR5, VCL, VCP

Column: 13054_2022_3893_MOESM5_ESM.xlsx-Pathway_analysis-Unnamed_11
Genes (45): ADAM17, ARPC4, ATP6AP1, CCND2, CD40, CDH2, CDK6, CXCR4, DGKD, DNAJC3, EXOSC9, FADD, GNA12, H4C16, HADHB, HK2, HK3, HLA-DMB, HLA-DPB1, IL1R1, IRF9, ITGAM, ITK, LDHA, MAOA, MAP2K3, MAP2K6, MAPK14, MMP9, MYL12B, NLRC4, PFKFB3, PGD, PIAS1, PIK3CB, PML, POMP, PRKCB, RPS6KA1, RRAGA, SMAD3, SOCS1, TAB2, TRIP6, VCL

Column: 13054_2022_3893_MOESM5_ESM.xlsx-Pathway_analysis-Unnamed_12
Genes (36): ARPC4, ARRB1, ATP6AP1, CARD11, CD40, CD74, CIITA, CLTC, CREB1, CTSD, DNAJC5, FLT3LG, GAPDH, HK3, HLA-DPB1, IL24, IRF9, ITGA4, ITGAM, MAOA, MAPK14, MX1, MYL12A, MYL12B, PATL1, PFKFB2, PIK3CB, PMAIP1, PPP2R3B, PRKCB, PSMD4, RPS6KA1, TEC, TLR5, UBE2E3, ZFP36

Column: 13054_2022_3893_MOESM5_ESM.xlsx-Pathway_analysis-Unnamed_13
Genes (24): ATP6AP1, CAMK4, CCND2, CD74, CDH2, CDK6, CLCF1, CLTCL1, CXCR4, FADD, HLA-DPB1, LAMTOR5, MAPK14, MBOAT1, MEF2C, NLRX1, PIK3CB, PML, PRKCB, SLC17A5, SOCS1, TAP2, TNFSF13B, VCL

Column: 13054_2022_3893_MOESM5_ESM.xlsx-Pathway_analysis-Unnamed_14
Genes (14): ACTG1, CD4, CD74, EXT1, GAPDH, GNA12, GNS, HIF1A, HLA-DMB, LCP2, MYL12A, PIK3CB, VCL, VIM

Column: 13054_2022_3893_MOESM5_ESM.xlsx-Pathway_analysis-Unnamed_15
Genes (9): ABCA2, ARPC4, GADD45A, ITGAM, RAE1, SMAD3, ST6GALNAC3, TAF3, TIMP1

Column: 13054_2022_3893_MOESM5_ESM.xlsx-Pathway_analysis-Unnamed_16
Genes (6): GAPDH, MAPK14, MYL12B, PIK3CB, PSAP, TCF3

Column: 13054_2022_3893_MOESM4_ESM.xlsx-Diff_gene_result-DEGs_in_septic_patients_and_healthy_controls
Caption: rate (FDR) < 0.05 and 677 differentially expressed genes (DEGs) were retained (Additional file **4**)  Additional file 4: Table S3. Differentially expressed genes (DEGs) between patients with sepsis and healthy controls. This table presents the results of differential expression between patients with sepsis and healthy controls. In total, 677 DEGs with padj < 0.05 were identified. The following information is reported for each gene: Ensembl Gene Name, Fold Change comparing patients with sepsis versus healthy controls, level of statistical significance (padj, qval), genomic coordinates (chromosome_name, start_position, end_position), official gene symbol (external_gene_name), and normalized gene counts for each biological sample
Genes (549): ABCA13, ABCA2, ABCF1, ABLIM1, ABTB3, ACAA1, ACAP1, ACTG1, ACVR1B, ADAM17, ADAM19, ADAM28, ADAMTS2, ADGRG5, ADPRS, AFF1, AGAP6, AGO3, AGTRAP, AKAP9, AKTIP, ALMS1, AMMECR1, ANKFY1, ANKRD12, ANO10, APH1B, APMAP, ARG1, ARHGAP24, ARMC12, ARPC4, ARPC4-TTLL3, ARRB1, ASPH, ASTL, ATG9A, ATMIN, ATN1, ATP5MJ, ATP5MK, ATP5PB, ATP6AP1, ATP8B4, ATP9A, ATXN7, BBIP1, BCAP31, BCAT1, BCKDHA, BCL11B, BCL9L, BCLAF1, BCOR, BIK, BRD7, BSND, BTBD8, BTBD9, C11orf42, C1orf162, CA4, CALHM6, CAMK4, CAMKK1, CAMKK2, CAP1, CARD11, CARD6, CASP8AP2, CCDC146, CCDC194, CCDC69, CCDC88C, CCND2, CCNDBP1, CD177, CD2AP, CD4, CD40, CD52, CD74, CD83, CDH2, CDHR2, CDK6, CEP295NL, CERKL, CFD, CHD1, CHIC2, CHPT1, CHRNA10, CIDEB, CIITA, CILK1, CIRBP, CLCF1, CLCN4, CLEC1B, CLEC4D, CLEC9A, CLTC, CLTCL1, CNIH4, CNOT10, CNR2, CNTRL, COTL1, CPNE1, CPNE3, CR1, CREB1, CRY1, CST7, CTDSPL2, CTSD, CXCR4, CYP1B1, DAAM2, DAG1, DCP1A, DCPS, DGKD, DHRS7B, DNAJC13, DNAJC3, DNAJC5, DOCK10, DPY19L3, DUS2, DYNLL2, ECHDC3, EEIG1, EIF1B, EIF5B, ELAPOR1, ELK3, ELOVL1, EMB, ERO1B, ESCO1, ESR2, ETS1, EVL, EXOSC4, EXOSC9, EXT1, FADD, FAM110A, FAM111A, FAM117B, FBN2, FBXO9, FBXW2, FCER1A, FERMT3, FGL2, FHIP1B, FKBP5, FKBP9, FLII, FLT3LG, FLVCR1, FMR1, FNBP4, FREY1, FUNDC1, FYB1, GABARAPL2, GABPB1, GADD45A, GALNT14, GAPDH, GARRE1, GBA1, GBE1, GBP2, GBP3, GBP4, GBP5, GCLM, GEMIN7, GGH, GLIPR2, GNA12, GNS, GOLGA4, GOLM1, GPAT3, GPAT4, GPBP1, GPR141, GPR155, GPR162, GPR18, GPR75, GRB10, GRK6, GSE1, GSR, GTF2B, GYG1, H4C16, HADHB, HAUS4, HBD, HDC, HENMT1, HIF1A, HIVEP2, HK2, HK3, HLA-DMB, HLA-DPB1, HMGB2, HMGN3, HMGXB4, HNRNPR, HS2ST1, HS3ST3B1, HTATIP2, HVCN1, IDO1, IFIT3, IGHMBP2, IK, IL18R1, IL18RAP, IL1R1, IL24, IL7R, INSIG2, IRAK3, IRF9, ITFG2, ITGA4, ITGAM, ITK, ITPKC, JTB, KCNH3, KCNH7, KCTD7, KGD4, KIF1B, KIF3C, KLHL2, KLHL8, KMT2E, LAMTOR5, LAP3, LBR, LCP1, LCP2, LDHA, LEF1, LGALS2, LGALS9, LGALSL, LHFPL2, LILRA5, LTA4H, MACROH2A1, MAOA, MAP1LC3B, MAP1LC3B2, MAP2K3, MAP2K6, MAPK14, MBNL2, MBOAT1, MCAT, MCEMP1, MCMBP, MED8, MEF2C, METTL9, MFSD1, MFSD12, MGAM2, MIA3, MICAL1, MINDY3, MLF2, MLLT6, MMADHC, MMP9, MOCS1, MPRIP, MREG, MS4A6A, MTARC1, MTERF2, MX1, MYL12A, MYL12B, MYO15B, NCOA1, NCOR2, NDUFAF1, NDUFS2, NEMP1, NIPBL, NLRC4, NLRP1, NLRX1, NOLC1, NQO2, NRROS, NSUN5, NSUN7, NT5DC3, NTSR1, NUB1, NXPE3, OAZ1, OGFRL1, OLAH, OPLAH, P2RY14, PAF1, PATL1, PCF11, PCNX1, PDCD4, PDE4B, PDE6H, PECR, PFKFB2, PFKFB3, PGD, PGM1, PHAF1, PHKA2, PIAS1, PIGV, PIK3CB, PIWIL4, PLEC, PLEKHO1, PLP2, PMAIP1, PML, PNPLA1, PNPT1, POMP, POR, PPIL4, PPP1R3E, PPP2R3B, PPP2R5A, PPTC7, PRCP, PREB, PRKAG2, PRKCB, PRPF40A, PRR5L, PRRC2C, PSAP, PSMA7, PSMD4, PSMD7, PSMD9, PTGDR2, PTGER4, PTTG1IP, PXK, RAB13, RAB19, RAB31, RAB32, RAB5A, RAB5IF, RAB8B, RABGEF1, RAE1, RALGAPA2, RAMAC, RASGEF1A, RAVER2, RBBP6, RBM25, RBM26, RBM6, RERE, RETSAT, REV1, REV3L, RFTN1, RHOQ, RIPOR1, RNASE2, RNF10, ROPN1L, RPAP3, RPS6KA1, RPS6KA5, RPUSD1, RRAGA, RSBN1, RTN1, RUNX3, S100A12, S100A6, S100A8, S100P, S1PR1, S1PR5, SAMHD1, SCLT1, SEL1L3, SEMA7A, SERPING1, SFPQ, SFXN5, SGK1, SH3BP5, SHFL, SHKBP1, SIRT5, SKAP2, SLA, SLC17A5, SLC25A44, SLC25A47, SLC26A6, SLC2A1, SLC2A3, SLC35E2B, SLC36A1, SLC37A3, SLC38A2, SLC51A, SLC61A1, SLC71A2, SLC75A1, SLC9A7, SLC9D1, SLFN12, SLK, SMAD3, SMIM7, SMPD3, SNN, SOCS1, SP110, SP140, SP140L, SPATC1, SPOCK2, SRGAP2B, SRGAP2C, SRI, SRRM1, SRSF12, SSBP3, ST6GALNAC3, STBD1, STIM2, STK16, STK17A, STN1, STOM, SUMF1, SUMO1, SYNE1, TAB2, TAF3, TAP2, TASOR2, TBC1D2, TBC1D22A, TBC1D8, TCF3, TCOF1, TDRD9, TEC, TENT5A, TERF2IP, TESPA1, TFDP1, TG, TGFBR3, TGIF2, TIMM29, TIMP1, TIMP2, TLN1, TLR5, TMEM216, TMEM268, TMIGD3, TMOD2, TNFSF13B, TNPO3, TOP1, TP53I3, TPST1, TPST2, TRAPPC1, TRERF1, TRIM56, TRIP6, TRIQK, TRPM2, TSC22D2, TSPAN3, TSPO, TSSC4, TXLNG, TXN, UBE2D3, UBE2E3, UBE2L6, UBL5, UGCG, UPP1, USP25, UTRN, VCL, VCP, VIM, VPS35, VRK1, VSIG10, VSIG4, WBP11, WDFY1, WDR13, WDSUB1, WIPI1, YLPM1, YTHDC1, ZBTB14, ZBTB16, ZCCHC2, ZDHHC3, ZFP36, ZMPSTE24, ZNF106, ZNF107, ZNF230, ZNF276, ZNF41, ZNF487, ZNF831, ZNF844

Column: 13054_2022_3893_MOESM4_ESM.xlsx-Diff_gene_result-Unnamed_1
Genes (547): ABCA13, ABCA2, ABCF1, ABLIM1, ABTB3, ACAA1, ACAP1, ACTG1, ACVR1B, ADAM17, ADAM19, ADAM28, ADAMTS2, ADGRG5, ADPRS, AFF1, AGAP6, AGO3, AGTRAP, AKAP9, AKTIP, ALMS1, AMMECR1, ANKFY1, ANKRD12, ANO10, APH1B, APMAP, ARG1, ARHGAP24, ARMC12, ARPC4, ARPC4-TTLL3, ARRB1, ASPH, ASTL, ATG9A, ATMIN, ATN1, ATP5MJ, ATP5MK, ATP5PB, ATP6AP1, ATP8B4, ATP9A, ATXN7, BBIP1, BCAP31, BCAT1, BCKDHA, BCL11B, BCL9L, BCLAF1, BCOR, BIK, BRD7, BSND, BTBD8, BTBD9, C11orf42, C1orf162, CA4, CALHM6, CAMK4, CAMKK1, CAMKK2, CAP1, CARD11, CARD6, CASP8AP2, CCDC146, CCDC69, CCDC88C, CCND2, CCNDBP1, CD177, CD2AP, CD4, CD40, CD52, CD74, CD83, CDH2, CDHR2, CDK6, CEP295NL, CERKL, CFD, CHD1, CHIC2, CHPT1, CHRNA10, CIDEB, CIITA, CILK1, CIRBP, CLCF1, CLCN4, CLEC1B, CLEC4D, CLEC9A, CLTC, CLTCL1, CNIH4, CNOT10, CNR2, CNTRL, COTL1, CPNE1, CPNE3, CR1, CREB1, CRY1, CST7, CTDSPL2, CTSD, CXCR4, CYP1B1, DAAM2, DAG1, DCP1A, DCPS, DGKD, DHRS7B, DNAJC13, DNAJC3, DNAJC5, DOCK10, DPY19L3, DUS2, DYNLL2, ECHDC3, EEIG1, EIF1B, EIF5B, ELAPOR1, ELK3, ELOVL1, EMB, ERO1B, ESCO1, ESR2, ETS1, EVL, EXOSC4, EXOSC9, EXT1, FADD, FAM110A, FAM111A, FAM117B, FBN2, FBXO9, FBXW2, FCER1A, FERMT3, FGL2, FHIP1B, FKBP5, FKBP9, FLII, FLT3LG, FLVCR1, FMR1, FNBP4, FREY1, FUNDC1, FYB1, GABARAPL2, GABPB1, GADD45A, GALNT14, GAPDH, GARRE1, GBA1, GBE1, GBP2, GBP3, GBP4, GBP5, GCLM, GEMIN7, GGH, GLIPR2, GNA12, GNS, GOLGA4, GOLM1, GPAT3, GPAT4, GPBP1, GPR141, GPR155, GPR162, GPR18, GPR75, GRB10, GRK6, GSE1, GSR, GTF2B, GYG1, H4C16, HADHB, HAUS4, HBD, HDC, HENMT1, HIF1A, HIVEP2, HK2, HK3, HLA-DMB, HLA-DPB1, HMGB2, HMGN3, HMGXB4, HNRNPR, HS2ST1, HS3ST3B1, HTATIP2, HVCN1, IDO1, IFIT3, IGHMBP2, IK, IL18R1, IL18RAP, IL1R1, IL24, IL7R, INSIG2, IRAK3, IRF9, ITFG2, ITGA4, ITGAM, ITK, ITPKC, JTB, KCNH3, KCNH7, KCTD7, KGD4, KIF1B, KIF3C, KLHL2, KLHL8, KMT2E, LAMTOR5, LAP3, LBR, LCP1, LCP2, LDHA, LEF1, LGALS2, LGALS9, LGALSL, LHFPL2, LILRA5, LTA4H, MACROH2A1, MAOA, MAP1LC3B, MAP1LC3B2, MAP2K3, MAP2K6, MAPK14, MBNL2, MBOAT1, MCAT, MCEMP1, MCMBP, MED8, MEF2C, METTL9, MFSD1, MFSD12, MGAM2, MIA3, MICAL1, MINDY3, MLF2, MLLT6, MMADHC, MMP9, MOCS1, MPRIP, MREG, MS4A6A, MTERF2, MX1, MYL12A, MYL12B, MYO15B, NCOA1, NCOR2, NDUFAF1, NDUFS2, NEMP1, NIPBL, NLRC4, NLRP1, NLRX1, NOLC1, NQO2, NRROS, NSUN5, NSUN7, NT5DC3, NTSR1, NUB1, NXPE3, OAZ1, OGFRL1, OLAH, OPLAH, P2RY14, PAF1, PATL1, PCF11, PCNX1, PDCD4, PDE4B, PDE6H, PECR, PFKFB2, PFKFB3, PGD, PGM1, PHAF1, PHKA2, PIAS1, PIGV, PIK3CB, PIWIL4, PLEC, PLEKHO1, PLP2, PMAIP1, PML, PNPLA1, PNPT1, POMP, POR, PPIL4, PPP1R3E, PPP2R3B, PPP2R5A, PPTC7, PRCP, PREB, PRKAG2, PRKCB, PRPF40A, PRR5L, PRRC2C, PSAP, PSMA7, PSMD4, PSMD7, PSMD9, PTGDR2, PTGER4, PTTG1IP, PXK, RAB13, RAB19, RAB31, RAB32, RAB5A, RAB5IF, RAB8B, RABGEF1, RAE1, RALGAPA2, RAMAC, RASGEF1A, RAVER2, RBBP6, RBM25, RBM26, RBM6, RERE, RETSAT, REV1, REV3L, RFTN1, RHOQ, RIPOR1, RNASE2, RNF10, ROPN1L, RPAP3, RPS6KA1, RPS6KA5, RPUSD1, RRAGA, RSBN1, RTN1, RUNX3, S100A12, S100A6, S100A8, S100P, S1PR1, S1PR5, SAMHD1, SCLT1, SEL1L3, SEMA7A, SERPING1, SFPQ, SFXN5, SGK1, SH3BP5, SHFL, SHKBP1, SIRT5, SKAP2, SLA, SLC17A5, SLC25A44, SLC25A47, SLC26A6, SLC2A1, SLC2A3, SLC35E2B, SLC36A1, SLC37A3, SLC38A2, SLC51A, SLC61A1, SLC71A2, SLC75A1, SLC9A7, SLC9D1, SLFN12, SLK, SMAD3, SMIM7, SMPD3, SNN, SOCS1, SP110, SP140, SP140L, SPATC1, SPOCK2, SRGAP2B, SRGAP2C, SRI, SRRM1, SRSF12, SSBP3, ST6GALNAC3, STBD1, STIM2, STK16, STK17A, STN1, STOM, SUMF1, SUMO1, SYNE1, TAB2, TAF3, TAP2, TASOR2, TBC1D2, TBC1D22A, TBC1D8, TCF3, TCOF1, TDRD9, TEC, TENT5A, TERF2IP, TESPA1, TFDP1, TG, TGFBR3, TGIF2, TIMM29, TIMP1, TIMP2, TLN1, TLR5, TMEM216, TMEM268, TMIGD3, TMOD2, TNFSF13B, TNPO3, TOP1, TP53I3, TPST1, TPST2, TRAPPC1, TRERF1, TRIM56, TRIP6, TRIQK, TRPM2, TSC22D2, TSPAN3, TSPO, TSSC4, TXLNG, TXN, UBE2D3, UBE2E3, UBE2L6, UBL5, UGCG, UPP1, USP25, UTRN, VCL, VCP, VIM, VPS35, VRK1, VSIG10, VSIG4, WBP11, WDFY1, WDR13, WDSUB1, WIPI1, YLPM1, YTHDC1, ZBTB14, ZBTB16, ZCCHC2, ZDHHC3, ZFP36, ZMPSTE24, ZNF106, ZNF107, ZNF230, ZNF276, ZNF41, ZNF487, ZNF831, ZNF844
